Paper: PMC3683327
Source: Rummagene, which extracts columns of genes from supplementary tables. Genes are given as human symbols even where the study used another organism, and not in the table's order.

Column: 1471-2156-14-52.nxml--Gene
Caption: One of the 5 significant SNPs, rs4**2**  List of genes within the 1 Mb region surrounding the most significant SNP (rs133012258)No homologuesENSG00000181195ENSG00000104331ENSG00000170786ENSG00000170791ENSG00000181690ENSG00000172680ENSG00000008988ENSG00000254087
Genes (7): RPS20 CHCHD7 MOS PLAG1 LYN PENK BPNT2

Column: 1471-2156-14-52.nxml--HSA8_homology
Genes (8): PLAG1 CHCHD7 BPNT2 SDR16C5 PENK MOS RPS20 LYN
